Paper: PMC2858903
Source: Rummagene, which extracts columns of genes from supplementary tables. Genes are given as human symbols even where the study used another organism, and not in the table's order.

Column: JCE2008-387423.nxml--Gene
Caption: and we saw no evidence that any group of cell lines differed from controls (**Table 3**)  Comparison of the number of foci at various time points (T0, before irradiation; T1, T3, T24, respectively, 1 hour, 3 hours, 24 hours, following irradiation.)PNKPBRCA1LIG4WRNATMCONTROLS
Genes (5): ATM, BRCA1, LIG4, PNKP, WRN
